Paper: PMC7082080
Source: Rummagene, which extracts columns of genes from supplementary tables. Genes are given as human symbols even where the study used another organism, and not in the table's order.

Column: NIHMS1547842-supplement-1547842_Supp_Tab1.xlsx-genes_tworeplicates_up_3rzs_rm-V1
Caption: retrotransposition, and 1133 supporters,such as FASTKD2 (Figure 1B), that when depleted decrease L1 retrotransposition (**Supplementary Table 1**)  Supplementary Table 1Raw data and hit lists for the genome-wide siRNA knockdown screen
Genes (668): SLC35E3, PRM3, BHMT, ALDH1A1, MRPS18B, ZAR1, ERG28, SV2A, DCXR, PRAC1, VRK3, AP4M1, CD248, GPR62, SERF1B, C2CD3, ZRANB3, TMEM11, OR51G2, RPP30, MED13L, NEURL3, C4orf46, TEX13B, FAM167B, CLCN7, NBPF4, RCC2, DECR1, SGCB, BCKDK, CTSL, ARHGAP10, NRSN1, ZNF638, TTLL12, RERGL, PPP2R2D, NCOA6, SLC16A2, GRP, SLC40A1, ZNF652, CENPC, FBXW5, CDC16, ALOX5AP, FOXA2, GDI2, PTCD1, SMPX, NCOA4, PDPR, PRICKLE1, SERPINE3, ACTN2, TMEM182, TMPRSS3, LCMT2, IKBIP, RNF186, SPRY3, GTF2H2, MATR3, CARD6, RNF138, STON2, OR1Q1, FSHR, CDH10, TYK2, PIM2, FGR, SETDB1, LMX1A, PLPP1, NOMO2, NINJ2, STATH, R3HDM4, ZNF281, GTPBP8, PDZD2, RFWD3, HTR1A, AGPAT2, BTRC, KCNE2, ZNF141, NDUFAF6, LATS1, CANT1, SCFD2, ORC6, RO60, GCHFR, CBX5, PACSIN2, GRM6, PDSS1, GPLD1, SLC51A, AMH, NHLH1, PDIA4, IGSF9B, EXOSC3, NCOA5, GRIA1, MYDGF, FUCA1, CFC1B, TRIM14, HAS3, GFM2, MROH2B, CCL15, PRKAB1, CHRNB2, GNG3, SPRR1B, IL1RAP, SOX17, MBD3, SLAMF1, ARHGEF18, ABCC10, BAIAP2L2, SYNM, C2CD4A, OXSR1, HDHD5, LCE5A, SHFL, NCF4, PARP16, TCL1A, ISL2, GPR161, LARGE2, ESM1, LURAP1L, CIBAR1, SNAI1, TRIM31, PRKAG2, WASF2, SLC16A8, HTN1, HIC2, C1orf122, TDP1, SDHAF1, OR5H15, ANO8, SLCO1C1, RALY, GAS2L1, RFX5, TRIM59, ERRFI1, MAP3K19, KIAA0408, OR11H2, ZWINT, MNS1, KCNA1, CORO1B, HUNK, GPR162, ARHGEF1, RBM23, CTSE, TNNC1, SLC7A11, ITGAX, NME5, MICOS10, CKS1B, NOCT, ZNF846, FAAP24, PALB2, ATF7IP2, CENPH, CSTF2T, EXD1, WHR1, LIMCH1, GFRA2, SOCS5, B3GNT3, SLC25A14, WDFY3, HSD17B1, ANKRD13A, SDR9C7, FYB2, AMELY, DAW1, DYNLL1, GPR119, UNC80, TMEM138, THADA, NSG1, OTP, CD8A, CLASRP, WASF1, PSG9, ASIC1, IL13RA2, HLX, GYPA, DLC1, RFNG, SYCP2, NDP, TMEM164, BTN1A1, RNF5, BDH1, TFEC, PIWIL4, CLEC6A, ADCY7, SLCO1B3, KIF24, TRIM2, OR6V1, PNPLA2, MSMP, SFMBT2, B3GALNT2, WDR38, GRK6, ASTE1, CNR1, PADI4, MMAA, STPG1, TMEM205, SIGLEC9, KIAA0319L, C2orf76, HSD17B4, OR4F29, DUSP29, OR2A14, SPEF1, TBC1D16, FTH1, CAPN13, TNFRSF11B, PLAAT2, GK, GFOD1, LSP1, OR8I2, PRPS1, FCGR2A, MBIP, OR52A5, SFTPB, GTF2F2, RAPGEF6, PROZ, SLC50A1, FAM151B, TAF5L, ISYNA1, GPR108, FKBP2, CCDC66, GARIN5B, PIGU, ZFP28, GALNTL6, TIA1, SRCIN1, MSRB3, NME6, LIMD1, POLR1H, GMIP, GMDS, CD99L2, CXCL5, EPB41, CD86, MZB1, DUSP10, CHD2, RAB33A, USP9Y, GABRA4, MITD1, SCAMP1, TRAM1L1, NAA16, RPS6KL1, FLT3LG, GRIK2, SATB1, UQCR11, CCL28, NOA1, TAS2R31, OR6A2, ERGIC1, KLK12, PIP5K1A, ZNF71, MOCS2, GINS4, SELENOT, ZC3HAV1L, RGS12, SESN1, KERA, FAM43B, TNXB, CD1B, TRMT44, UBD, CCL25, GPD1L, BACC1, SSB, EPHA10, CRHR2, ATP2B2, GHRHR, ANGPTL2, ECT2L, GRIP1, CIZ1, TIMMDC1, SOX30, FCGR2B, FAM114A1, MTTP, MT1M, SI, CWF19L2, CUZD1, RAD54L, PIK3C2A, FMO4, DDA1, FCRL6, CHURC1, SPATA7, GCSAML, NT5E, XRN2, YOD1, SLC6A20, PNPLA6, DRD1, GSAP, RASSF4, OTOA, PIGV, ZBTB20, GLMN, CNTN6, CACNG5, SPATA18, PHLDA1, PCDHB11, SPANXN4, BARD1, ZNF548, CD302, PLAU, ZKSCAN2, ARHGAP21, HERC6, PGGHG, CYP11B1, CBX3, ZNF426, NEU3, CSF1R, ACVR1, CALR, IFNA1, OR5V1, TMX2, PTPRT, AK4, METTL27, MRPL24, CDC42EP1, DISC1, BCLAF3, HBG2, GTSF1L, NRXN2, PABPC1L, SH2D2A, IL12RB2, FRMD8, SPINK1, RASSF7, BRCA1, ERBB3, MAST2, ANGEL1, PEX11A, CSNK2B, SYT17, SPMIP7, NAF1, ZBTB26, OR51L1, HABP4, KLHDC3, OR5K1, ANAPC11, AAAS, ZBTB38, NUDT14, TKFC, MYBPC1, COIL, DACH2, SLC35A2, CARHSP1, CAMSAP3, DNAJB7, PLEKHG5, RILPL2, PEX26, MTMR2, HPS6, DDX55, OR1E2, CHERP, C1orf116, ADAMDEC1, ARSB, TMEM200A, MAGEB6, CBLN2, BPIFA1, DOK1, CST9L, PEX14, BRINP2, CMPK1, CIMAP1D, OFD1, DSTYK, RCC1, AK3, ACHE, RNF125, ZNF620, ZMYM3, NUDT19, PRPS1L1, HYCC2, TAAR6, ZBTB1, SLC12A4, TBC1D22A, BRCA2, IL17B, SLITRK2, DBX1, FBN2, JMJD6, MIPOL1, MKNK2, ACTL7B, ATF6B, POM121, HEBP1, ZNF716, UGT1A1, CACNB2, GMFG, RASD2, ZNF761, PIK3C2G, PHLDA3, KPTN, BLTP3A, CAPN15, ASGR2, UBXN10, TBC1D5, AWAT2, BAZ1A, CIAPIN1, SLC29A3, ATP6V1G2, MRPL19, SLC7A10, OR14C36, LBP, LTA, B3GNT2, LGR4, PRKCE, IGFLR1, GCSAM, DCLRE1B, MRPL3, LOX, PLA2G3, CDIPT, KRTAP21-3, EZH2, NPC2, SPAG8, IL23R, CPN2, MPPED1, KRTAP12-3, C11orf58, FANCB, SPATA1, MAPKAPK5, PRSS8, SRPRA, ZC2HC1A, STAT6, KCNK12, ACSL5, DCAF5, GLMP, VAT1L, CSNK1G3, FKBP14, PGAP4, RNASE2, CSMD2, ST8SIA6, SEC61B, SLC25A38, NKD2, RASA2, BAHD1, ANKRD29, ACSL1, ELMOD3, MORC3, NTHL1, KRTAP19-8, FANCM, SLC25A17, TAAR2, RWDD4, XRN1, FARP2, ATF7IP, TMT1A, NAALADL1, DBF4, RNPEP, EDN1, GPT, CEP120, IL2RB, KIF21A, ZNF184, SLC24A2, ACBD3, RAB30, KLK2, PCDHGB7, OLA1, VAX1, AFM, ZUP1, PRTFDC1, BNIPL, NR5A1, ISCA1, KLHL21, TSLP, PCDHA4, IQGAP2, THG1L, CYP3A4, ZNF235, ITGA11, HRH3, BST1, ARHGAP17, ULK1, TYW1B, DNMT3L, PACS2, INTS6L, HIKESHI, ITSN2, ERLEC1, NR4A1, WNT2B, RPH3AL, TNRC6C, TCEA1, C8orf76, PPIC, RAB9A, FBXO34, ANXA6, SLC6A11, GJB7, ADAM22, FRMD3, C1orf35, AKAP1, SPACA7, MAGEA11, UBE2G2, LACTB2, OR5B21, SERPINA3, TALDO1, ERCC6, RECK, DCST1, CSAD, SOWAHD, TIGIT, ALPK1, KRTAP9-2, BBS5, YBEY, MDC1, BOD1L1, ANAPC15, CDCA4, ASAP1, DAZL, IL37, PROC, BEX2, LGI2, OPTC, PSMC3IP, EVA1A, RFPL1, DDHD2, NUDT15, ZNF793, NME4, DSG1, SOX12, GARIN5A, VCX3A, OR1K1, NAPEPLD, SLC25A26, TUBAL3, CD81, MCF2L2, CARNS1, PAG1, NPY5R, NKX6-1, OR2A25

Column: NIHMS1547842-supplement-1547842_Supp_Tab1.xlsx-genes_tworeplicates_dw_-0_8_rm-V1
Genes (832): LOC100533997, CSRNP1, GJA10, TEAD1, LMTK3, USB1, ZNF763, ELMO3, HSPG2, POU2F2, MED7, TMTC2, B3GNT6, F8A3, EFR3A, ATXN3L, HLA-DMA, MKNK1, GIGYF2, ANKDD1A, OTOR, APOC4, COMMD9, NBR1, FBXL17, COX8C, QSER1, FBXW10B, PRY2, ZBTB48, RINT1, SRR, SEMA4G, PPCS, C6, PTCHD4, MAGEF1, NAV3, POM121L2, FAM234A, ZNF449, SPINK9, TMCC1, H2AC12, MYG1, CEP72, ZBTB47, BMERB1, MED21, TMEM216, RAP1GAP2, ST7L, DKK2, SUPT20H, RBBP5, RPUSD3, ACTMAP, ALG9, TMEM176B, PTPRQ, MICA, TMEM258, KPLCE, ABHD18, GFI1, OR4F15, IVL, TMEM229B, NDUFAF3, C5orf52, FGFBP3, ULBP3, DNAJC1, ADPRM, ZNF644, ZBTB46, CDIP1, ZSCAN4, CTDNEP1, FRMD4A, NBPF3, AMBN, SRRT, ZNRD2, ELAC2, RMP64, TFCP2L1, SDHAF3, KRT78, ALDH18A1, CFHR1, ELSPBP1, NETO1, SERTAD1, GLIPR1L1, TINAGL1, CHCHD5, IL1RAPL1, ATP8B4, ZSCAN30, ODR4, NUP210L, MROH8, CLPB, PITPNC1, MFF, CKAP2, KLF4, UQCC5, GPSM3, FYB1, RBPMS2, FBXO40, NARS2, CDPF1, THOC7, DGAT2, DYNAP, ZNF432, SLC43A1, SLC43A2, PAGE2, WFDC6, ACBD4, CARMIL1, HHIPL2, CD58, CAST, MRPL57, RBM33, MED9, MAPK1IP1L, SMIM11, VPS13D, PLCD3, ZNF622, DVL3, ACBD6, RPS6KA1, PCID2, RESP18, PRADC1, CHST8, RUNX1T1, HLA-DQB1, FBF1, DNAI2, IL27, CDSN, PWP1, GIMAP7, MT4, RYK, STOX2, CFAP97, PRSS2, MRPL28, REXO1, CRK, ADAD2, SLC45A1, PET117, SIK1, NFATC1, SP9, MAGEA3, KLF6, DR1, PDAP1, TOMM40, MYCT1, IKBKB, OR6C3, ZNF84, OR9Q1, C4orf50, SLC15A5, KIF17, DDX54, LUZP1, GIMAP4, OR2B6, SYNE4, NCAPG2, BRIP1, ZNF114, ZNF839, IRX6, IMP4, ERCC8, JMJD7, INO80B, SLC16A14, MFSD8, GGACT, TMEM215, PHOX2B, LHX5, PODN, FASTKD1, ZNF683, ULK4, NSD1, MPLKIP, CCDC169, GNB4, FAIM, KNDC1, GP9, ZCRB1, PGLYRP2, KIF19, RMI1, ARID4B, ZNF707, WDR35, MRPS14, APOL4, ARHGAP18, NDFIP2, COL15A1, LEO1, OSR2, ARMCX5-GPRASP2, CNOT3, AP1AR, SLC15A4, PHOSPHO2, TRIM61, AFF1, ERICH4, CC2D2B, RBMY1F, WDFY1, LYSMD1, PPP1R13L, DOK6, HSPA13, GYPE, ADAMTSL3, PDX1, ANKMY2, SPRED2, GATAD2B, NIT2, TEX44, TULP3, RAD51AP2, DNAJC12, RDH14, H4C1, KLHL23, MPDU1, ATG4D, LHFPL7, NPTX2, MAD1L1, LACC1, PWWP2A, ACAD10, PUM3, C17orf67, B4GALNT2, CD63, KTI12, CXCL17, PLEKHA2, DIS3L, ENAH, CFAP119, ZNF274, NOL11, HNRNPUL2, GLIS2, C8orf48, ARHGAP22, ARHGAP27, BCAS3, C12orf42, RGL4, PPP1R37, TTC23L, UBTD2, PUS7L, SLC12A5, TCEANC, SLC35F4, CATSPERB, SEMA3E, ZSWIM5, MED29, MAGEA12, STX8, GAGE1, OR4P4, DENND2B, RHOU, FAM47B, ZNF33B, PAPLN, LIN28B, DERL3, SDAD1, PITPNM2, CSN2, ZC3H10, UMODL1, COG8, STX19, SEMA6A, ZNF841, UCMA, TMEM50A, GLYATL3, TM6SF2, CARMIL3, BIVM, TUBB2B, CTNS, XKR6, PPIL6, SEMA6D, SPINK7, KLC2, RANBP17, THAP9, PDCD2L, RNF170, C16orf82, RASGRP4, CHSY3, MAP10, BNIP5, JAK1, TAF7L, GDF10, C11orf86, COQ5, TBCE, SH3BP4, ZNF324B, ZMAT1, CLMB, RNF13, CCHCR1, CYBRD1, FOXB2, LRRCC1, SDR16C5, CLEC4F, RPUSD4, ALKBH3, TSTD3P, TMEM47, ADCK2, SLC35B3, EMC4, NKAIN3, DLEU7, LRRC47, RAB11FIP1, CLK3, ANKRD12, COG1, VGF, ANO6, NXPE4, PLEKHG1, PSTK, PRKX, POLR1B, MED17, PPP2R5C, RAB3GAP1, NCAPH2, FAM227B, INTS2, OR56B4, NPAP1, TMTC1, TOMM7, SAYSD1, SLC71A1, CCNJ, OCEL1, SBK3, STRN3, RPL13A, AIF1L, UBXN11, RABL3, RPRD2, MRPS26, STKLD1, EMC7, BRAF, PALMD, C19orf38, PDZD11, HAPLN4, S100Z, C16orf54, ZBTB6, C3orf22, PRR18, FERMT2, CREB3L2, KRTAP13-4, TMEM144, COG3, NXPH1, CADM2, PELI2, SLC33A2, MED19, SPMIP6, ZNF331, DBN1, HES7, NALF2, ANTXR1, DLK2, KLHL1, RTF1, HSPA1A, PRKCD, OR8U9, HSDL1, COL1A1, CBLL1, ZNRF1, G2E3, CXXC5, IGSF3, ZNF792, BTBD7, ZNF343, LAMB2, ALG14, SLC6A17, DEFB106A, THOC2, CSTPP1, C17orf58, STX4, SWT1, P3H1, OR3A3, NCKAP1L, ASTN2, HEPACAM, TSPOAP1, BAGE, SUMF2, FCRL1, ADM2, HMGB3, SPATA31A6, GOT1L1, PHF6, KATNBL1, RSPRY1, CRYGS, SLTM, LDHAL6B, MNMIP1, MAPK3, GNG8, ATG2A, PAGE4, KIF4B, LCE2A, DBNDD2, SLC26A5, DNAJA1, SIGLEC10, COL16A1, MED25, LIN7B, CIMAP1C, ZNF350, IMMT, LRRC20, AGAP3, NELFB, RBM42, CCDC70, DMTN, NBPF10, STARD3NL, FGF19, ABHD10, BNIP2, MRPL36, RNF17, MAD2L1, JADE1, DEUP1, SGF29, MIEF1, GTF2H2C_2, CABP1, SKIC3, TMEM81, MKS1, OR5L2, VWCE, ARID1B, ZNF721, COL5A1, CYP3A43, FBXW2, ERV3-1, UTP25, CSPG4, DMAC2L, PYGO1, TEX12, TNP1, SYNGR3, REDIC1, FEM1A, TEAD4, MED6, ZNG1E, SMCO2, OR52B2, DLGAP2, ZNF286A, TENT5D, OR9K2, ATP5MK, TMEM175, CFAP65, ZNF600, WASHC4, SERTM1, TFAP2E, COMMD8, ACTR5, LRTM1, DTX3, UTP18, ECRG4, DDX31, EPCAM, OR2Z1, TGOLN2, PRICKLE2, FGFR1OP2, AQP11, PAGE1, PRR5, USP17L15, RIPOR2, CHAMP1, THSD7B, YIPF1, STX6, ZSWIM1, TCEAL1, AFAP1L2, TSSK4, NUP43, ING1, ARMS2, PABIR3, CFAP96, PCDH19, NOL6, OSBPL10, CLEC4E, ZNF502, LMOD3, LURAP1, TTPAL, KCMF1, SPNS3, CEACAM4, COG6, PHF20, NIBAN3, TSLIG1, CEP170B, CTR9, SLITRK2, PRKAA2, BBS1, SFTA2, ST6GAL2, TRIML1, UNC5CL, MAPKAP1, ZNF653, PRR7, ASB18, DCAF13, XIRP1, TSR2, KLHL31, RNF222, NUTM2A, TMED8, RNF214, TOX2, EIF3M, VPS13A, ADSS1, PLEKHA7, LRRC66, HSPD1, GPBP1L1, PIK3C2B, IRF2BP2, TBL3, LRRC4C, EMP1, CD83, SDCBP, NKPD1, USP6NL, TMEM161A, MED11, SLC25A23, CALB2, OR1D5, TIMM17A, CD300LB, C1QTNF1, RELCH, ZNRF3, REEP1, PXMP4, ITGBL1, CLDN11, SNX24, DMWD, TEKT3, BUD23, NHSL1, RNASE13, RALGAPA1, OR52K1, PRXL2A, KBTBD8, CFAP43, SPMAP2L, SHCBP1, CGRRF1, B3GNT5, POC1B, CPNE4, NOM1, DMRTB1, DMP1, CXCL10, GDF3, C2orf80, HAUS7, H4C7, TMEM67, PPP1R3G, WTAP, RBSN, XIRP2, BAG6, SLC25A45, FAM9C, NIPA2, RUNX1, RNF2, ZFP92, CCDC89, TRMT11, CASC3, ESRP2, EPPK1, FCF1, ZNF394, HEPN1, KIN, KIFC2, RETN, OR4C11, USF3, HS3ST6, DNHD1, NLRP6, MLST8, CDK14, C9orf57, CEP15, ZNF628, CCNP, PLA2G7, MOCOS, CKMT1B, CAMK2G, SHISAL2B, NKX2-6, PCED1B, RAB17, MAP3K20, OSR1, DDX53, ZDHHC12, SLC7A3, ESRP1, RPRD1A, CCDC57, PLEKHA1, CEP57, CARD14, IL31, HSPA12A, ITGB3BP, BTBD6, TAPBPL, BHLHE22, SGMS2, SHROOM3, RUNX2, MTOR, CALML6, HS6ST3, WDR24, EPC1, SLC25A35, SEH1L, PRKRIP1, KCTD12, C9orf72, ZNF70, NXT2, RHNO1, PKM, RAX2, PRRC2B, CCDC54, KRTAP4-9, DERL1, ZBTB34, TOR1AIP2, ZNF676, PNO1, ZNF808, WDR53, SCUBE3, H2BC3, CASP12, KLF9, LRRTM1, ARPC2, ZNF558, TMIGD1, BLTP1, DHX36, FCRLA, ABHD12, PIGM, AK2, S100A12, FBN3, ENTPD5, DAOA, KRT85, MUC15, TP53I13, GPX8, CLEC9A, SPCS1, MED15, CTU2, AZGP1, HMCN1, WNT8A, H4C12, OR9G1, DHX37, ZBTB11, EPHB3, DAGLA, ZNF277, MAML1, EYS, KCTD4, ZFP30, TMEM126A, TIGD7, POF1B, RNF8, TEX35, IFI27, YIPF3, ZSCAN5A, PPARGC1B, HNRNPF, REXO4, CCDC88B, C8A, HENMT1, CLCC1, ARGLU1, PHIP, DOK4, DELE1, SYNDIG1L, ZBTB44, ITIH6, ZFP41, OCLN, LRRC2, DHRS7C, CCNB3, PRR32, PPP1R1C, CNTLN, PRR33, ZNF23, PSORS1C2, AXIN1, KIR2DS4, PSD2, BLOC1S3, CACNG6, GJC3, DEFB109B, CCDC33, SDR42E1, CLEC7A, SHISA8, TMTC4

Column: NIHMS1547842-supplement-1547842_Supp_Tab1.xlsx-in_common_with_Liu_2018-Gaussian_curve_analysis
Genes (26): MRPL28, TIMM8B, BRCA1, UBE2T, CBX1, FASTKD2, PABPC1, UQCRH, PALB2, RAD50, HECTD1, XRCC2, STK17A, FANCM, RDH8, RCL1, SYNCRIP, ZFR, RPRD2, MRE11, KPTN, FANCA, FANCB, XRCC6, TRIM28, SNUPN

Column: NIHMS1547842-supplement-1547842_Supp_Tab1.xlsx-in_common_with_Liu_2018-hard_threshold_analysis
Genes (34): EZH2, UQCRH, CBX1, CBX3, RAD50, PALB2, RDH8, XRCC6, TIMM8B, XRN1, BRCA1, RCL1, SNUPN, TRIM28, PABPC1, FASTKD2, RPRD2, ZFR, MRE11, FANCM, XRCC2, FANCB, FANCA, BRCA2, STK17A, CMPK1, RAD54L, SETDB1, NCF4, UBE2T, SYNCRIP, KPTN, HECTD1, MRPL28

Column: NIHMS1547842-supplement-1547842_Supp_Tab3.txt--Gene_Name
Caption: specific DSB repair pathways restrict L1 retrotransposition, we curated a list of 176 genes (**Supplementary Table 3**)  Supplementary Table 3log fold changes of the DNA repair factors in 96-well validation screen
Genes (154): SLX4, CBX3, ZFYVE26, ACD, MRE11, RIF1, FAAP20, SPIDR, KASH5, DCLRE1C, TERF2, BRCA1, TFIP11, RMI1, LIG3, LIG1, RAD51C, TELO2, NABP1, HUS1, FANCE, ATF7IP, FBH1, POLQ, SFR1, ERCC1, PARPBP, CDC7, FANCC, PPP4C, SMC5, RPA3, FANCA, RECQL5, CDC16, FIGN, NSMCE1, HELB, TP53BP1, FANCG, SFPQ, XRCC6, NSMCE2, TOP3A, XRN1, FAN1, BRIP1, HELQ, FANCL, UHRF1, RPA4, FAAP24, MORF4L1, LIG4, BRCA2, RAD51D, CDC45, FANCI, GINS4, SWI5, POLN, XRCC1, RPA1, ZSWIM7, POLK, H2AX, KIF11, SIRT6, CHEK1, RTEL1, TOP3B, NHEJ1, XRCC5, UBE2T, MMS22L, FANCF, PSMD14, MRPL3, BOD1L1, SETDB1, KLHL15, REV1, NBN, BARD1, EZH2, TEX15, INO80, DCLRE1B, POLM, USP1, SLC7A11, PPP4R2, REC8, RNF138, ATRIP, ERCC4, CAPN13, KCNA1, BLM, FANCM, YY1, RAD54L, RAD51AP1, WRN, TOMM40, EXD2, ATR, HUS1B, PNKP, DCLRE1A, SWSAP1, APTX, GINS2, AP5S1, FANCD2, RBBP8, KDM1A, RMI2, REV3L, RECQL4, AP5Z1, ATM, XRCC4, MLH1, FIGNL2, MDC1, NUCKS1, RPA2, MCM9, POLH, POLL, MEIOB, WDR48, MRNIP, FAAP100, TDP1, FIGNL1, FANCB, PARP1, SYCP2, POLI, MOV10, PMS2, TERF2IP, RAD51B, NABP2, UBE2N, SMC6, TONSL, MCM8, DMC1, KDM4D, PRKDC, PALB2

Column: NIHMS1547842-supplement-1547842_Supp_Tab7.xlsx-result_FigS8-Unnamed_1
Caption: in Figure 6A calculated from values presented in Supplementary Figure 8 and summarized in **Supplementary Table 7**  Supplementary Table 7 Summary table of the epistasis analysis reported in Supplementary Figure 8Cells are colored red if depletion of the considered gene induced a significant increase of L1 retrotransposition compared to siCtrl (in single knockdowns) or siBRCA1 (in double knockdowns). Cells are colored blue if the depletion of the considered gene induced a significant decrease of L1 retrotransposition compared to siCtrl (in single knockdowns) or siBRCA1 (in double knockdowns). The number of + indicate the magnitude of decrease or increase. X means that depletion of the considered gene did not induce any significant alteration in L1 retrotransposition compared to siCtrl (in single KDs) or siBRCA1 (in double KDs) treatments
Genes (25): ATR, HLTF, BRCA2, LIG1, XRCC5, RPA1, BOD1L1, ZRANB3, PARP1, BRCA1, DNA2, PALB2, RAD51, LIG4, RNF138, MRE11, SIRT6, EXO1, SMARCAL1, XRCC6, FANCD2, RAD52, ABRAXAS2, LIG3, RADX
